Gene lists read by software from the paper's tables and supplementary files (Rummagene). Names were converted to human gene symbols, whatever the organism studied; row order is not kept.

Genes (5): PTP4A3, MT-ND1, SOD2, GAPDH, UCP2
Column: cmar-10-5071.nxml--Gene_symbol
Caption: data were normalized to that of glycer-aldehyde-3-phosphate dehydrogenase (GAPDH). Primers used are listed in **Table 1**  The primers of real-time PCRGAPDHPGC-1αPRL-3RAP1SOD2UCP2MT-ND1

Paper: PMC6215920
